Paper: PMC4352103
Source: Rummagene, which extracts columns of genes from supplementary tables. Genes are given as human symbols even where the study used another organism, and not in the table's order.

Column: NIHMS647742-supplement-supplement_1.xlsm-Genotype_Associations-
Caption: apnea. Definitions of the phenotype variables are presented in the “Phenotype Definitions” worksheet of **Supplement S1**
Genes (46): AANAT, ADA, APOE, ASMT, BHLHE40, BHLHE41, BMAL1, BMAL2, BTBD9, CLOCK, CRY1, CRY2, CSNK1D, CSNK1E, DBP, DDC, FMR1, FXR2, GNB3, GSK3A, GSK3B, HLF, MAP2K5, MEIS1, MTNR1A, MTNR1B, NFIL3, NOS1, NPAS2, NPSR1, NR1D1, NR1D2, OPN4, PDE4D, PER1, PER2, PER3, PPARGC1B, RARA, RORA, RORC, RXRA, TEF, THRA, TIMELESS, TPH1
